Paper: PMC12593019
Source: Rummagene, which extracts columns of genes from supplementary tables. Genes are given as human symbols even where the study used another organism, and not in the table's order.

Column: ao5c06233_si_001.pdf-0-TAR
Genes (42): ABCB1 ABCC1 ABCG2 ACHE ADORA1 ADORA2A AHR AKR1B1 AKR1B10 ALOX12 ALOX15 ALOX5 ARG1 CA12 CA2 CA4 CA7 CCNB3 CDK5R1 CDK6 CYP1B1 DAPK1 ESR2 ESRRA FLT3 GLO1 GPR35 GSK3B HSD17B1 HSD17B2 MAOA MMP2 MMP9 MPG PTPRS SLC22A12 SYK TNKS TNKS2 TTR TYR XDH

Column: ao5c06233_si_001.pdf-1-CDK2
Genes (43): AKR1A1 AKR1C1 AKR1C2 AKR1C3 AKR1C4 AKT1 ALK AURKB AVPR2 AXL BACE1 CA1 CA13 CA14 CA3 CA5A CA6 CA9 CAMK2B CDK1 CSNK2A1 CXCR1 CYP19A1 DRD4 EGFR F2 IGF1R KDR MET MMP13 MMP3 MPO NEK2 NEK6 NUAK1 PIK3R1 PIM1 PKN1 PLA2G1B PLK1 PTK2 PYGL SRC

Column: ao5c06233_si_001.pdf-2-APP
Genes (43): ACE ADORA1 ADORA2A AGTR1 AMY1A AR AVPR1A AVPR2 CCNB1 CCNB2 CD38 CDK5 CFTR CTSK EGFR ESR1 FAAH FKBP1A FNTA GPBAR1 GRK6 GRM2 GRM5 MAPK14 MAPT MDM2 MDM4 MMP12 MTNR1A MTNR1B OXTR PARP1 PDE10A PDE4B PFKFB3 PRKCA PRKCD PTGDR2 PTGS2 PTPN2 SLC6A9 TERT TOP1

Column: ao5c06233_si_001.pdf-3-P2RX7
Genes (43): ADORA2B ALOX5AP BCL2 BCL2L1 CCND1 CCND3 CCNE1 CDK1 CPB1 CRHR1 CTSB CTSL CTSS CYP24A1 CYP26A1 CYP27B1 ELANE F2R GABRA2 GABRB3 GPR55 GSK3B HCRTR1 HCRTR2 HDAC1 HDAC2 HSD17B2 JAK2 JAK3 MAPK11 MCL1 PDE4A PDE4C PDE5A PDE9A PGGT1B PREP RORC TACR3 TERT TNKS2 TRPV4 TSPO

Column: ao5c06233_si_001.pdf-4-MMP13
Genes (42): ABL1 ADAM17 ALOX5AP APP CCNB1 CCND2 CCR1 CDK2 CDK4 CMA1 CTRB1 FKBP1A FLT1 FNTB GABRA1 GABRA2 GABRA3 GABRA5 GABRB3 GABRG2 GPR18 HTR7 KCNK2 KCNK3 KCNK9 MAPT MMP2 MMP8 NR3C1 PDE10A PDGFRB PLK1 PLK2 PREP PRKCD PTGS2 PTPN2 SAE1 SCARB1 SMO UBA2 VCP

Column: ao5c06233_si_001.pdf-5-F2R
Genes (43): ABCG2 ABL1 ADAM17 ADORA1 ADORA2A AR CXCR2 CYP11B1 CYP11B2 EGFR ELANE FAAH FLT1 FNTA GABRA3 GABRA5 GCGR GPBAR1 GRM5 HIF1A HSD17B1 HSD17B2 KCNA5 MAPK14 MMP13 MMP2 NAMPT PANK3 PDE11A PDE1A PDE1C PDE3A PDE3B PDE4C PDE5A PDGFRB PGGT1B PGR PIK3CA PIK3CB PRKCA PTGS2 TSPO

Column: ao5c06233_si_001.pdf-6-MMP8
Genes (43): APLNR AVPR1A CCND3 CCNT1 CDK19 CDK8 CIT CMA1 CSF1R DDR1 DYRK1B ERBB2 FLT4 FRK GABRG2 GPR18 GRM2 HCRTR1 HCRTR2 KCNK2 KCNK3 KCNK9 KIT LTA4H MAP3K19 MAP3K20 NR3C1 OXTR P2RX7 P2RY12 PDE4A PDE4B PTGDR2 PTGER1 PTGFR RET RORC SLC2A1 SLC2A2 SLC2A3 SLC6A9 SMO SRD5A1

Column: ao5c06233_si_001.pdf-7-FNTB
Genes (43): ACHE AR BCHE CCND1 CCND2 CDK4 CES2 CHRM2 CYP17A1 CYP19A1 CYP2C19 CYP51A1 DHCR7 ESR1 ESR2 FDFT1 G6PD GABRA1 GLRA1 HMGCR HSD11B1 NOS2 NR1H2 NR1H3 NR1I3 PPARD PPARG PTGER1 PTGER2 PTGES PTPN1 PTPN2 PTPN6 RORA RORC SERPINA6 SHBG SLC6A2 SLC6A4 SQLE SREBF2 TBXAS1 VDR

Column: ao5c06233_si_001.pdf-8-UGT2B7
Genes (42): AKR1B10 ALOX5 CD81 CDC25A CDC25B CNR1 CYP19A1 ESR2 FAAH FABP1 FABP3 FABP4 FABP5 FFAR1 G6PD HMGCR HSD11B1 LTB4R NOS2 NR1H3 NR3C1 PDE4D POLB PPARA PPARD PRKCH PTGER2 PTGES PTGIR PTGS1 PTPN1 PTPN11 PTPN2 PTPN6 RORC RXRB SCD SERPINA6 SHBG TERT TOP1 TRPV1

Column: ao5c06233_si_001.pdf-9-CYP51A1
Genes (43): ABCB1 ABCC1 ACP1 ALOX12 AR BCHE CES2 CPT1A CYP17A1 CYP26A1 CYP26B1 ENPP2 EPHX1 ESR1 FNTA GCG GCGR GLRA1 GLUL HSD11B2 IL6 KEAP1 MAPK3 MMP2 NR0B2 NR3C1 NR3C2 PDE4A PDE4B PGR PLA2G1B PREP PTGDR2 PTGER1 PTGER4 PTGS2 PTPRF RBP4 SIGMAR1 SLC6A3 SRD5A2 TOP2A USP1

Column: ao5c06233_si_001.pdf-10-PSEN2
Genes (43): ABCC1 ACHE ADORA1 AKR1B1 ALOX5 APH1A APH1B AURKB AVPR2 CA2 CA7 CD38 CYP19A1 DAPK1 DRD4 EGFR FLT3 FNTB GLO1 GPBAR1 GPR35 ICAM1 IGF1R INSR ITGAL ITGB2 KDM4E MAOA MAPT MPO MYLK NCSTN NOX4 NR1H3 PIK3R1 PIM1 PSEN1 PSENEN PYGL SIRT1 SYK TOP2A XDH

Column: ao5c06233_si_001.pdf-11-CA1
Genes (43): ABCB1 ABCG2 ADORA2A AKR1C1 AKR1C2 AKR1C3 AKR1C4 AKT1 ALK ALOX15 APEX1 AXL BACE1 CA12 CA13 CA14 CA3 CA4 CA5A CA6 CA9 CAMK2B CDK1 CSNK2A1 CXCR1 CYP1B1 GSK3B HSD17B2 KDR MET MMP13 MMP2 MMP3 MMP9 NEK2 NEK6 NUAK1 PIK3CG PKN1 PLA2G1B PLK1 PTK2 SRC

Column: ao5c06233_si_001.pdf-12-AKR1A1
Genes (41): ACE ADAMTS5 ADORA3 AHR AKR1B10 APP ARG1 ASAH1 BDKRB2 CCNB1 CCNB2 CCNB3 CDK2 CDK5 CDK5R1 CDK6 ESRRA GRM5 GSK3B HSD11B1 HSD17B1 HTR2C JAK2 MAPKAPK2 MET MMP12 MTNR1B NAAA NQO2 PARP1 PDE4B PDE4D PRMT3 PTGS1 PTPRS ROCK1 ROCK2 ST6GAL1 TERT TTR TYR

Column: ao5c06233_si_001.pdf-13-PRKCG
Genes (43): ADORA1 ADORA2A AURKA AURKB BRD4 CCNB3 CCND1 CCND3 CCNE2 CDK2 CSNK1A1 CSNK1G1 FAP FNTA GCK GSK3A HCRTR1 HCRTR2 IDH1 JAK1 MAPK1 MAPK14 MMP13 NOS1 NOS2 NOS3 NPY5R P2RX7 PARP2 PDE10A PDE3A PDE3B PGGT1B PIM1 PREP PRKCA PTPN1 RPS6KA1 RPS6KB1 SCD SIRT2 SRC TRPV1

Column: ao5c06233_si_001.pdf-14-PDE4D
Genes (43): CACNA1B CAMK2D CCNA1 CCNA2 CCNB1 CCNB2 CCND2 CCNE1 CDK1 CDK4 CLK1 CLK4 CREBBP CRHR1 CTSK CTSS CTSV CYP2C19 DYRK1A DYRK1B EPHX1 EPHX2 ERBB2 FLT1 FNTB GPR139 HSD17B1 HSD17B2 JAK3 KCNK3 KDR KIT MMP1 PDE7A PIK3CA PLK1 PTGS2 RORC SCN9A SLC6A2 TLR4 TRPM8 TTK

Column: ao5c06233_si_001.pdf-15-SLC10A2
Genes (43): AR ATP12A CA2 CA6 CCR1 CDC25C CES2 CHRNA3 CNR2 CYP2C19 DLG4 ESR2 HMGCR HSD11B1 HSD11B2 HSD17B2 IARS1 ITGA4 ITGAV ITGB1 ITGB3 ITGB7 JAK1 JAK2 JAK3 LCK MAPK14 NOS2 NR3C1 NR3C2 OPRK1 PDE10A PGR POLA1 POLB PSEN2 PTGES PTGS2 PTPN1 RRM1 TAAR1 TTL TYK2

Column: ao5c06233_si_001.pdf-16-PER2
Genes (43): AKR1C3 ALOX5 AURKA BRD4 CCNB3 CCND1 CCR5 CDC25A CDK1 CHEK1 CREBBP CYP11B1 CYP11B2 CYP17A1 CYP2C9 EGFR F10 F2RL1 FLT3 GABRA2 GABRB3 KDR KIT LIPE LRRK2 MDM2 MMP1 MMP3 MMP9 MTNR1A NPY5R NTRK1 P2RX7 PARP1 PDE7A PPARG PRKCA PRKCH PRMT3 ROCK1 ROCK2 SHBG TRPA1

Column: ao5c06233_si_001.pdf-17-MPO
Genes (43): ADORA2A ADRA2B AGL AKR1C1 APH1A APH1B BACE1 BRD2 BRD3 CCNB1 CCNB2 CCNC CDC7 CDK4 CDK8 CHRM1 CHRNA4 CHRNB4 DRD3 FASN FUCA1 GABRA1 GABRA3 GABRA5 GABRG2 GBA1 HCRTR1 HCRTR2 IRAK4 ITGAL MAP2K1 MAPK1 NCSTN NOS1 PABPC1 PNP PPP2CA PRKCZ PRKDC PSEN1 PSENEN RASGRP1 SIGMAR1

Column: ao5c06233_si_001.pdf-18-NOS3
Genes (43): ABCB1 ACHE ADORA1 ADORA2A ADORA3 ALOX5 APP CA1 CA12 CA2 CA4 CA7 CA9 CCKBR CYP1A2 CYP1B1 DRD1 EDNRA FLT3 GAA GBA2 GSK3B KCNA3 MAN2A1 MAPK14 MCHR1 MCL1 MKNK1 MTOR PIK3CA PIK3CB PIK3CD PIK3CG PIM1 PLG PRKDC PTGS2 SCN5A SCN9A SIGMAR1 SLC1A3 TNKS UGCG

Column: ao5c06233_si_001.pdf-19-AR
Genes (43): BRD4 BRS3 CDK2 CDK5R1 CLK4 CMA1 CRHR1 EGFR ENPP1 EPHB4 ESR2 GRM5 HCK HDAC1 HDAC2 HDAC3 HTR2A HTR6 JAK2 JAK3 KCNH2 KCNMA1 KDR LIMK2 MAOA MAPK10 MAPK8 MAPK9 NOX4 NQO1 P2RY12 PDE10A PDE1C PDE9A PFKFB4 PI4KB PPARA PTGER3 SRC ST6GAL1 SUMO1 TNKS2 XDH

Column: ao5c06233_si_001.pdf-20-CYP17A1
Genes (42): ADORA3 AHR BCHE CALM1 CASP3 CCND1 CCNE1 CCR3 CDK4 CDK5 CHEK1 CHRM1 CHRM2 CHRM3 CHRM4 CHRNA7 DRD2 EIF2AK3 ESRRA HTR1A HTR3A JAK1 KCNA5 KCNH2 KCNK3 LIPE MC4R MKNK1 MKNK2 NPY1R PDE1C PDE9A PFKFB3 PLA2G7 PSEN2 PTGER1 SIGMAR1 SLC18A2 SLC6A2 SLC6A3 SLC6A4 TYR

Column: ao5c06233_si_001.pdf-21-CCNE2
Genes (43): AKT1 CACNA1G CDK9 CFD CHKA CHRNA3 CHRNB3 DRD3 DRD5 F10 FNTA GPR4 GRIN1 H1-0 HCN1 HCN4 HTR2A HTR5A HTR7 IKBKE KCNA5 KCNJ1 KCNK2 KCNQ1 KIF11 MAP3K12 MAPK11 MAPK14 MCHR1 OGFRL1 P2RX7 PARP1 PDE8B PIM1 PIM2 PLAT PRCP PRKCQ PRKDC ROCK2 SRC TBK1 TERT

Column: ao5c06233_si_001.pdf-22-PDE10A
Genes (43): ADRA1A ADRA1D ADRA2A ADRA2B ADRA2C APH1A APH1B CACNA1H CDK2 CDK4 CHRNA6 CHRNB2 CHRNB4 DPP8 DPP9 FGFR1 FLT3 FNTB GBA2 GRIN2B GSK3B HRH1 HRH2 HTR2B HTR2C HTR6 KDR KIT LCK MDM2 MEN1 MTOR NCSTN PDGFRB PIK3CA PIK3CD PSEN1 PSENEN SLC6A5 SLC6A9 TLR9 UGCG YES1

Column: ao5c06233_si_001.pdf-23-GAA
Genes (43): ACHE ADRA1A ADRA1B ADRA1D ADRB1 ADRB2 ADRB3 AGL BCHE CHRM1 CHRM4 DHCR7 DRD1 DRD3 DRD4 DRD5 EGFR ESR2 F3 FUCA1 FUCA2 GANAB GANC GLA GLB1 KCNJ1 KCNN1 KCNN2 KCNN3 MAN2B1 MGAM MTAP OPRD1 OPRK1 OPRM1 PNMT PRCP SI SIGMAR1 SLC6A2 SLC6A3 SLC6A4 TBXA2R

Column: ao5c06233_si_001.pdf-24-HTR1A
Genes (43): ABCB1 ADRA2A ADRA2C ATAD2 BCHE BIRC2 CHRM2 CHRM3 CHRNA3 CHRNA7 CHRNB4 DUSP3 ESR1 F10 GRIN1 HCRTR1 HCRTR2 HTR3A KCNA5 KCNH2 KCNJ1 LRRK2 MAOA MAPK14 MTNR1B OPRL1 PDE10A PDE11A PDE1C PDE5A PDE9A PNP PRKDC PRMT1 PRMT6 PRMT8 RBBP9 SIGMAR1 SLC47A1 SLC6A2 SLC6A4 SRC TRPV3

Column: ao5c06233_si_001.pdf-25-ADCY1
Genes (43): ABL1 ALOX12 AURKA AURKB BACE2 CASP1 CASP8 CDK2 CHEK1 CHEK2 CHRM1 CSF1R CSK CSNK1D DPP8 HTR1F JAK3 KIT LCK MAP4K4 MAPK1 MAPK11 MAPK9 MCHR1 MMP9 MTAP OGFRL1 P2RX7 PARP1 PDE4B PIK3CB PIM1 PLAT ROCK2 RPS6KB1 SELP SLC47A1 SLC47A2 TOP2A TTL TYRO3 UTS2R YES1

Column: ao5c06233_si_001.pdf-26-GRIN2B
Genes (43): AR BCHE CES2 CYP17A1 CYP19A1 ESR1 ESR2 FAAH FNTA G6PD HMGCR HSD11B1 HSD11B2 IDO1 ITGAL NOS2 NPC1L1 NR3C1 PGR PPARA PPARD PPARG PREP PRKCH PTGDR PTGER1 PTGER2 PTGER3 PTGER4 PTGES PTGFR PTGIR PTPN1 PTPN11 PTPN6 RORA RORC SERPINA6 SHBG SLC22A6 SLC6A4 SREBF2 TNF

Column: ao5c06233_si_001.pdf-27-TOP2A
Genes (42): ACHE AKR1B10 AR BCHE CDC25A CDC25B CHRM2 CHRM4 CHRM5 CNR2 CYP17A1 CYP19A1 CYP2C19 CYP51A1 ESR1 ESR2 FABP1 FABP3 FABP4 FABP5 FNTB G6PD HMGCR MMP1 MMP2 MMP3 MMP7 NR1H2 NR1H3 NR1I3 PTPN1 PTPN2 RORA RORC SERPINA6 SHBG SIGMAR1 SLC6A2 SLC6A4 SRD5A2 SREBF2 VDR

Column: ao5c06233_si_001.pdf-28-VDR
Genes (43): ADCY1 ADORA3 BACE2 BCHE CA2 CES2 CHRM1 CHRM2 CHRM3 CHRNA7 CSNK1D DDOST DHCR7 FDFT1 GBA1 GLRA1 HSD11B1 HSD11B2 HTR2A KCNH2 KCNJ1 LCK MAP4K4 MTOR NOS2 NR3C1 PIK3CA PIM3 POLB PPARA PPARD PPARG PTGER1 PTGER2 PTGES PTPN2 PTPN6 SIGMAR1 SLC6A2 SLC6A4 SQLE TYRO3 UGT2B7

Column: ao5c06233_si_001.pdf-29-DLG4
Genes (42): ACE ALOX5 AR CASP7 CASP8 CDC25A CYP17A1 CYP19A1 EGLN1 EGLN2 EGLN3 ESR2 FNTA FNTB HSD11B1 HSD11B2 HSD17B3 ITGA4 ITGB1 ITGB7 MAPK3 MMP9 NOS2 NPPA NR1I2 NR1I3 NR3C1 OPRK1 PGGT1B POLB PPP2CA PTGES PTGFR PTPN1 PTPN11 PTPN2 SERPINA6 SHBG SIGMAR1 SLC10A2 SRD5A1 SRD5A2

Column: ao5c06233_si_001.pdf-30-BCHE
Genes (43): ABCC8 AGTR1 AKR1B10 ALOX5AP BACE1 CCKAR CCKBR CDC25B CYP26A1 CYP26B1 EDNRA EPHX2 FABP1 HNF4A ITGAV ITGB1 KCNH2 KMT5A LTB4R MDM2 MMP13 MMP2 MMP3 NR1H3 NR3C2 PDE4A PGR PLA2G4A PPARG PREP PRKAG1 PRKCH PSEN1 PSEN2 PTGDR2 PTGES2 PYGL SLC22A1 TACR1 TBXAS1 TOP1 TRPM8 UGT2B7

Column: ao5c06233_si_001.pdf-31-KEAP1
Genes (28): ABCB1 APH1A APH1B AVPR1A AVPR2 BACE2 CCR1 CXCR1 ENPP2 FNTB HDAC1 HDAC6 HDAC8 ITGA4 ITGB3 NCOR2 NCSTN NTSR1 PDE10A PRKAA2 PRKAB1 PRKCD PSENEN PTGS2 PTPN1 REN SEM1 TACR1

Column: ao5c06233_si_001.pdf-32-AVPR2
Genes (21): ATR AVPR1A AVPR1B BRPF1 CFD CNR2 CTSD EDNRB IGF1R KDM1A KDR MAPK1 MET MMP2 MMP9 MTOR OXTR PSMB5 PSMB8 SCARB1 SYK

Column: ao5c06233_si_001.pdf-33-CYP2C9
Genes (21): ACACB ADORA2A ADORA2B ADORA3 AURKA CAPN1 CASP8 CCKBR CCNA2 CCNE1 CDK1 CDK2 CDK5R1 CDK7 CDK9 CTSB CTSK CTSS PAK1 PAK4 PIK3CD

Column: ao5c06233_si_001.pdf-34-PIK3CA
Genes (21): ABL1 ADCY1 AGTR1 CASP1 CASP3 CCND1 CCR5 CNR1 CSF1R DRD2 DYRK1A ERBB2 HTR1A HTR2A HTR2C HTR7 INSR JAK3 KCNA5 MAPK14 PSMB9

Column: ao5c06233_si_001.pdf-35-AURKB
Genes (21): BCL2 BLK BMX BTK CCNB1 CCNH CCNT1 CDK4 CDK5 CSK FGR HCRTR1 HCRTR2 HDAC3 ITK LCK LYN MST1R PSMD8 SRC TEK

Column: ao5c06233_si_001.pdf-36-CCNA1
Genes (21): ADRM1 PSMA7 PSMA8 PSMB10 PSMB11 PSMB3 PSMB4 PSMB7 PSMC1 PSMC2 PSMC3 PSMC4 PSMC5 PSMC6 PSMD1 PSMD11 PSMD12 PSMD14 PSMD2 PSMD3 PSMD6

Column: ao5c06233_si_001.pdf-37-PSMA6
Genes (31): BACE2 BCHE CHRM1 CHRM2 CHRM3 CHRNA7 CSNK1D DDOST GBA1 HTR2A KCNH2 KCNJ1 LCK MAP4K4 MTOR PIK3CA PSMA1 PSMA2 PSMA3 PSMA4 PSMA5 PSMB1 PSMB2 PSMB6 PSMD13 PSMD4 PSMD7 SIGMAR1 SLC6A2 SLC6A4 TYRO3

Column: ao5c06233_si_001.pdf-38-GBA
Genes (12): AMD1 CCR1 CHRNA7 CTSD DDOST KCNH2 KCNJ1 MMP2 MTOR NQO1 PIK3CA SLC6A4

Column: ao5c06233_si_001.pdf-40-PPP2R5A
Genes (25): AVPR1A BCL2L1 CHUK CNR1 CNR2 CSNK1D EGFR HCRTR1 HCRTR2 HMGCR HSD11B1 LPAR1 LPAR2 LPAR3 LPAR4 LPAR5 LPAR6 MAPK14 PRKCA PRKCD PRKCQ PTGS2 PTPN1 PTPN2 TRPV1

Column: ao5c06233_si_001.pdf-41-CES2
Genes (43): ABL1 ACACB AKT1 ALOX5 APP AR CCND1 CCNT1 CDK1 CDK5R1 CDK9 CHEK1 CYP17A1 CYP19A1 ENPP2 GBA1 GHSR GPR119 GRM2 HPGD IKBKB ITGAL JAK2 LCK MAP4K4 MAPK11 MET MTOR PDE7A PFKFB3 PGK1 PIK3CB PREP PRKCE PRKCH PTGES PYGL RBP4 S1PR1 S1PR3 SLC10A2 SLC8A1 SMO

Column: ao5c06233_si_001.pdf-42-CSF1R
Genes (36): ADRA1D ALOX5AP AMPD3 CCNA1 CCNA2 CCNB1 CDK2 CDK4 CDK5 CETP CSNK1A1 CTSK CTSL CTSS CTSV CYP19A1 DYRK1A EPHX1 FLT3 GABRA5 GRM1 GRM5 ICAM1 IKBKB ITGB2 KCNH2 MAPK1 NTRK1 OPRL1 PDE10A PDE2A PIM1 PIM3 SLC16A1 SRC TYMS

Column: ao5c06233_si_001.pdf-43-CDC25A
Genes (9): CDC25B CDC25C CFD OPRD1 OPRK1 PPARG PTGS2 PYGL ZAP70

Column: ao5c06233_si_001.pdf-44-PANK3
Genes (9): ADORA1 BCL2L1 DRD3 HTR2A HTR2C KIF11 MAPKAPK2 PDE10A SCD

Column: ao5c06233_si_001.pdf-45-PARP1
Genes (9): ADRA1A ADRA1B ADRA1D CACNA1B DRD4 HTR1D HTR2B HTR7 SYK

Column: ao5c06233_si_001.pdf-46-CPT1A
Genes (9): CAPN1 CTSB CTSL EGFR ERBB2 ERBB4 F10 JAK2 MAPK14

Column: ao5c06233_si_001.pdf-47-MAPK1
Genes (8): HDAC1 HDAC2 HDAC3 HDAC6 HDAC8 KCNH2 TACR1 UGCG

Column: ao5c06233_si_001.pdf-48-HDAC11
Genes (9): ADORA2A AURKA AURKB CDK1 EPHX2 HCRTR1 HCRTR2 HDAC10 ROCK2

Column: ao5c06233_si_001.pdf-49-CXCR2
Genes (9): CCKBR CPT2 FAP GCK NPY5R SIRT2 SLC8A1 SLC9A1 TTK

Column: ao5c06233_si_001.pdf-50-PTPN1
Genes (9): FNTA KHK LIMK2 MAPK11 MMP1 NAMPT PTAFR TACR3 TSPO

Column: ao5c06233_si_001.pdf-51-CDK2
Genes (9): AVPR2 CMA1 DPP4 ELANE GRM5 HRH4 LGMN TGM1 TGM2

Column: ao5c06233_si_001.pdf-52-GNRHR
Genes (8): AVPR1A CHRNA7 FLT1 GABRA2 GABRB3 KDR PDGFRA SIGMAR1

Column: ao5c06233_si_001.pdf-53-FNTB
Genes (29): ABCB1 ABCG2 ADORA1 ADORA2A ALOX5 APP BACE1 CA12 CA2 CA4 CA7 CCNA1 CCNA2 CYP1B1 EGFR ESR2 GABRG2 HSD17B1 HSD17B2 MCL1 NOS2 NOX4 OPRD1 PFKFB3 PIM1 PTGS2 PTPRS TERT XDH

Column: ao5c06233_si_001.pdf-54-IGF1R
Genes (43): ABCC1 ACHE AHR AKT1 ALK ALOX12 ALOX15 AMY1A AURKB AVPR2 AXL CDK1 CDK5R1 CYP19A1 DAPK1 DRD4 ESR1 ESRRA F2 FLT3 GLO1 GPR35 GRK6 KDM4E KDR KIT MAOA MET MPG MPO NEK2 NEK6 NUAK1 OPRM1 PIK3CG PIK3R1 PKN1 PLK1 PTK2 PYGL SLC22A12 SRC TYR

Column: ao5c06233_si_001.pdf-55-CA1
Genes (43): ADORA3 AKR1A1 AKR1C1 AKR1C2 AKR1C3 AKR1C4 AR CA13 CA14 CA3 CA5A CA6 CA9 CAMK2B CDK5 CSNK2A1 CXCR1 CYP17A1 CYP19A1 CYP1A1 CYP1A2 CYP2C19 CYP51A1 ESR1 ESR2 GSK3B HMGCR MAPT MMP13 MMP2 MMP3 MMP9 NAE1 NR1H3 ODC1 PLA2G1B PLG PTPN1 RORA RORC SHBG SREBF2 SYK

Column: ao5c06233_si_001.pdf-56-ACHE
Genes (41): AR BCHE CES2 CHRM2 CYP17A1 CYP19A1 CYP2C19 CYP51A1 DHCR7 ESR1 ESR2 FDFT1 G6PD GLRA1 HMGCR HSD11B1 NOS2 NR1H2 NR1H3 NR1I3 NR3C1 POLB PPARD PPARG PTGER1 PTGER2 PTGES PTPN1 PTPN2 PTPN6 RORA RORC SERPINA6 SHBG SLC6A2 SLC6A4 SQLE SREBF2 TBXAS1 UGT2B7 VDR

Column: ao5c06233_si_001.pdf-57-SERPINA6
Genes (26): ACHE CES2 CHRM2 DHCR7 FDFT1 G6PD GLRA1 HSD11B1 HSD11B2 NOS2 NR1H2 NR1I3 NR3C1 POLB PPARA PPARD PPARG PTGER1 PTGER2 PTGES PTPN2 PTPN6 SLC6A4 SQLE UGT2B7 VDR

Column: ao5c06233_si_001.pdf-58-canonicalName
Genes (39): ABCB1 ALK APEX1 ATP12A BCL2 BCL2L1 CASP3 CCND1 CFTR CYP1A1 CYP1A2 CYP2C19 CYP2C9 EGFR ERBB2 ESR1 HNF4A IL6 JUN KDR KIT MAPK3 MCL1 MDM2 MET MMP2 MMP9 MTOR NR1I2 NR3C1 PARP1 PTGS2 SIRT1 SLC10A2 SLC6A4 SRC STAT3 TNF TYMS

Column: ao5c06233_si_001.pdf-59-PRKCA
Genes (44): ABCG2 ACE ACHE ADAM17 ADORA2A ADRA2A AKT1 CCR5 CTSB CTSD CYP1B1 DPP4 F2 F3 GCG HIF1A HSD11B2 ICAM1 IGF1R IL2 ITGB1 MAPK1 MAPK14 MMP1 MMP7 MMP8 MPO NOS1 NOS3 PDGFRB PLG PPARA PPARG REN SELP SI SLC16A1 SLC2A1 SLC5A1 SMO SYK TLR4 TYR XDH

Column: ao5c06233_si_001.pdf-60-MMP13
Genes (44): AHR ARG1 ATR AURKA CASP8 CD81 CDK2 CDK4 CREBBP CXCR1 CXCR2 EIF2AK3 ERBB4 ESR2 F2R FGFR1 FLT1 HTR3A IDO1 MAP2K1 MMP12 MMP3 MST1R NCOA3 NOS2 NQO1 NTRK1 ODC1 PDGFRA PIK3CA PLA2G4A PRKCD PRKCQ PRKDC PTGER4 PTGS1 PTPN2 RASGRP1 RET RPS6KB1 S1PR1 TERT TLR9 ZAP70

Column: ao5c06233_si_001.pdf-61-CHUK
Genes (44): ALOX5 ASAH1 BIRC2 BTK CA2 CASP1 CCKBR CCNA2 CCR1 CHEK1 CHEK2 DDR1 ELANE G6PD HPGD HRH2 IDH1 IKBKB ITGA4 ITGB2 JAK1 JAK2 JAK3 KEAP1 LCK LTA4H LYN MAPK8 PDE4A PIK3CB PIK3CD PIK3CG PIK3R1 PLA2G7 POLA1 PSMA3 PSMB8 PSMB9 PTGES PTPN11 PTPN6 TEK TRPV4 TYK2

Column: ao5c06233_si_001.pdf-62-BLK
Genes (18): CCR3 CYP27B1 F2RL1 GPBAR1 GPR35 HSD11B1 ITGAL ITGB7 ITK LRRK2 NR1H2 PTGDR2 PTGER3 PTPRS RBP4 RORC TACR1 TGM2
